Source: Rummagene, which extracts columns of genes from supplementary tables. Genes are given as human symbols even where the study used another organism, and not in the table's order.

Genes (42): IRS1, TP53INP1, PSMD6, ARAP1, ZFAND6, HMG20A, ADAMTS9, FTO, PTPRD, CDKAL1, ADCY5, TCF7L2, MTNR1B, NOTCH2, KCNJ11, SPRY2, UBE2E2, PRC1, AP3S2, DUSP9, PROX1, THADA, GCK, HNF4A, BCL11A, CDC123, KCNQ1, SLC30A8, SRR, GRB14, RBMS1, VPS26A, IGF2BP2, GLIS3, HNF1B, MAEA, VPS13C, ZBED3, KLF14, GCKR, ZFAND3, JAZF1
Column: nqz310_supplemental_figures_and_tables.docx-2-Nearby_gene
Caption: **Supplemental Tables 1 and 2**  Click here for additional data file

Paper: PMC7049535
